Paper: PMC11388324
Gene lists read by software from the paper's tables and supplementary files (Rummagene). Names were converted to human gene symbols, whatever the organism studied; row order is not kept.

Column: pnas.2405543121.sapp.pdf-0-Gene
Genes (18): LYPLA1 TP53INP1 FABP5 RIPK2 MAL2 PTP4A3 ZFAND1 GRHL2 GFUS ESRP1 MYC RPL7 SLC10A5 RAD21 TRIB1 NCALD LRATD2 TPD52
